Paper: PMC9606658
Gene lists read by software from the paper's tables and supplementary files (Rummagene). Names were converted to human gene symbols, whatever the organism studied; row order is not kept.

Column: fonc-12-963483.nxml--Gene
Caption: genes (AQP2, EGF, SLC34A1, SLC12A3, SLC12A1, CLCNKB, PLG) were overexpressed in non-cancerous tissues ( **Table 1**)  Functional roles of 9 hub genesAQP2EGFSLC34A1ENO2LOXSLC12A3SLC12A1CLCNKBPLG
Genes (9): AQP2, CLCNKB, EGF, ENO2, LOX, PLG, SLC12A1, SLC12A3, SLC34A1
